Source: Rummagene, which extracts columns of genes from supplementary tables. Genes are given as human symbols even where the study used another organism, and not in the table's order.

Genes (17): AMIGO3 BIVM-ERCC5 CCL2 CCL7 CCL8 CEMIP DDO DND1 FAM156A FAM156B LRRC4B MMP1 NPPC SPINK1 STC1 TFPI2 TLR4
Column: JCLA-39-e70055-s001.xls-result-Gene_stable_ID; JCLA-39-e70055-s001.xls-result-Gene_name

Genes (13): CCL2 CCL7 CCL8 CEMIP CNP DND1 FAM156A FAM156B LRRC4B SPINK1 STC1 TFPI2 TLR4
Column: JCLA-39-e70055-s001.xls-result-Gene_Synonym

Paper: PMC12179801
